Paper: PMC7935959
Source: Rummagene, which extracts columns of genes from supplementary tables. Genes are given as human symbols even where the study used another organism, and not in the table's order.

Column: 41467_2021_21671_MOESM7_ESM.xlsx-Sheet1-DDR
Caption: recently implicated in DNA repair based on experimental work (Fig. 6b and Supplementary Data **4**)  Supplementary Data 4
Genes (23): ACTMAP ADISSP AKAP19 C18orf21 C18orf54 C19orf33 C1orf116 C1orf210 C1orf35 C22orf39 C4orf46 C5orf34 C6orf132 C6orf141 C8orf88 C9orf152 C9orf40 DORIP1 FIRRM MTRFR NOPCHAP1 UQCC4 ZHX1-C8orf76
